Paper: PMC3315417
Source: Rummagene, which extracts columns of genes from supplementary tables. Genes are given as human symbols even where the study used another organism, and not in the table's order.

Column: 1746-6148-8-16.nxml--Gene_symbol
Caption: discovery rate correction (with p value cut-off < 0.01) and further PANTHER analysis revealed **3**  Up/down-regulated genes in macrophages grown as a co-culture with canine mammary cancer cellsABCC5ANXA2ASPMBGNCAV1CAV2CCL20COL1A1CSF2CXCL10EGFRFZD6GATA6IL12AIL13RA2MMP3MYCOATPFKMPTPLARAD51RHPN2RPL23RPS17RPS18UACAWnt5bWnt7aWnt7bYES1ANPEPAPOEC5AR1CCL13CCL2CCR1CCR5CD86CTSKCXCR7DHDHEDNRBHTR7IL18IL1BKCNJ2MMP9MYH7OR04A01PDPNSLC11A1SLC46A2SLC8A1TLR2TLR4
Genes (51): ABCC5, ACKR3, ANPEP, ANXA2, APOE, ASPM, BGN, C5AR1, CAV1, CAV2, CCL13, CCL2, CCL20, CCR1, CCR5, CD86, COL1A1, CSF2, CTSK, CXCL10, DHDH, EDNRB, EGFR, FZD6, GATA6, HACD1, HTR7, IL12A, IL13RA2, IL18, IL1B, KCNJ2, MMP3, MMP9, MYC, MYH7, OAT, PDPN, PFKM, RAD51, RHPN2, RPL23, RPS17, RPS18, SLC11A1, SLC46A2, SLC8A1, TLR2, TLR4, UACA, YES1
